Gene lists read by software from the paper's tables and supplementary files (Rummagene). Names were converted to human gene symbols, whatever the organism studied; row order is not kept.

Genes (82): EREG, KRT14, FANCD2, IL10, CD109, YWHAQ, LGR6, LHX2, IL19, VRK2, EZH2, KRT17, ANAPC1, GRM4, CAV1, RPS3, TEAD3, PHF13, ACVR2A, CDC6, ERCC1, ACOX1, SASH1, ASTN2, RSPO3, ABL2, FGFR1, IST1, PPP2R1A, FRMD6, ADAM9, DUSP14, MAP3K9, SIAH1, REEP3, LAMTOR3, ME1, ORC4, S100B, RNASEH2B, HYAL1, PRPF19, PRKAR2A, AR, MSX2, PFDN5, MAP3K21, IL1R2, STAMBP, LEF1, PBX1, ACSBG2, KIF2C, AREL1, IRAK4, PPP2R3A, CDC14A, FRZB, PPP2R5E, MAPK10, SMC5, KARS1, GNB3, PIK3CA, GATA3, MNAT1, RACK1, CSNK1G1, MAPKAPK2, CDK12, KRTAP11-1, DOK5, SMAD4, C6orf89, EVPL, GADD45G, ACSL4, FZD3, RARA, MCOLN3, PAK1, EEF2K
Column: Table_8.XLSX-Sheet1-Unnamed_6; Table_8.XLSX-Sheet5-Target_official_symbol
Caption: their biological function, the candidate lncRNAs associated with the HF cycle are listed in **Supplementary Table S8**  Differentially expressed lncRNAs associated with the hair follicle cycle by target prediction  Click here for additional data file

Genes (823): SLC44A2, CSNK2A1, LGALS1, ARFIP1, PRADC1, USP2, ZNF280D, LIPN, GLE1, RIMOC1, VRK1, NAMPT, PSAPL1, APPL1, PMPCB, GALC, SECISBP2, ADPRH, RIOX2, CCDC186, TCHHL1, ZBTB35, PPM1H, HNRNPAB, CD200, ANXA6, PPP1CC, LAMP1, PEX3, SLC12A4, A1BG, RANGRF, HMGA1, KIAA1143, MTREX, SLC5A1, SRBD1, TMPRSS13, PCNA, GALM, SEC61A1, GOLGA4, FAM110C, TIPRL, AAGAB, SNAPC3, OTUD6B, NBN, MERTK, KANSL3, POLA2, SWT1, SLN, TADA1, FAM20B, ARFIP2, GAR1, ABHD2, PPT1, HACE1, PIBF1, KEAP1, COA4, PDHA1, ASCC1, RALBP1, ZDHHC3, SIGMAR1, JPT1, SEMA6A, LRAT, PLPPR4, MCEE, TMEM161B, SMARCD2, TMEM87A, ZDHHC16, SNX9, EMC7, MARCKSL1, TCEAL9, TMTC4, GSTZ1, CLK1, FADS2, DUSP16, RNF2, GAS2L3, COG5, SERINC2, HYCC2, SPRY2, GJA1, EPN3, PDIA6, ACTBL2, CDCA7, MLF1, EIF3F, ATIC, LYG1, SFT2D2, PON2, RIGI, ATAD5, PFKM, RASL12, BEX3, NUF2, DENND10, INPPL1, IL1R2, CMBL, MEF2A, CREB1, MED25, SAR1B, HDAC2, H3C13, LIPA, PDCD2, CLTA, ZNF189, EXOC6, TBC1D14, ZNF248, LYAR, ORC3, UCK2, M6PR, ETFDH, SP3, TMF1, MTX1, DNASE1L1, TXNL4A, THRB, GTF2E1, MCL1, TSTD1, NUCKS1, HOOK1, GXYLT2, APC, CDC42SE1, IMMT, RHBDL2, CDK2, USP16, PCDH1, METTL14, MYD88, NUP205, AMFR, ADAMTS2, DLD, TOM1L1, GSTK1, CRBN, CKB, WASHC1, PRDX1, NUDT7, PSMB2, CAMSAP3, VDAC1, PNPLA6, VAPA, NAP1L4, SLC40A1, QTGAL, AP3M1, NUSAP1, TMEM33, F3, RAB13, CCDC117, TAF10, NECTIN2, KIF21B, PENK, GMNN, SPON1, NMD3, FDFT1, RICTOR, SLC26A4, UBE2M, ABHD10, CHUK, POP4, PPID, EXOC1, MED23, KCTD11, C6orf120, SETD7, EVI2B, PXK, CLDN23, AKAP1, USP33, GAREM1, SEC13, PPP1R3B, ERCC1, HOMER1, MMP19, HSPA4L, PLAA, ZNF207, UBR3, TXNL1, TMEM43, KPNA1, LAMB1, ARF6, USO1, MRPL1, DHX9, PIK3CA, SEMA5A, THAP1, POF1B, COTL1, MRPL2, FAM167A, FABP9, LITAF, PTAR1, ST3GAL5, CTNNA1, MAPK1, CALU, PCGF1, ID2, C1orf122, CCNT1, NAA20, SLIT3, PPARG, SPINK8, FHIT, LIPT1, N4BP3, HTATIP2, RSBN1L, ARL8B, MBTPS1, MEA1, TOR3A, PAK1IP1, PCSK6, TTLL1, GAB1, CISD1, FBXO5, TMEM263, LACTB2, KARS1, KDM1A, LEO1, KDM4A, IDH2, GTF2A2, NPC1, WDR20, BLVRA, MATN2, GAPDH, MT3, HYAL1, BPGM, MAPK6, VPS26A, AMMECR1L, CDC73, JADE2, EIF3H, C1GALT1C1, MAGOH, SYNJ2BP-COX16, ST7, RABEP2, SLC26A2, KDM5A, TUT7, GSDME, RCL1, KIF20B, CILP, ETNK1, AADAT, DAG1, PFKP, KREMEN1, BTBD6, RNF130, KERA, GPR19, CERS4, PINK1, CISD2, S100A1, SLC30A6, TSC22D4, ABHD4, UBE2B, CASQ2, AGPS, STARD7, COX20, KPNA5, LIN37, FCHO2, CDHR1, BOC, IGSF3, CDC23, ZNF322, SEC31A, POLDIP3, COPS2, SLC30A5, DCBLD2, ENTPD1, RSRC2, IRX2, PLEKHM2, PIK3C2A, CALHM5, WRN, PES1, ZFP69, COL14A1, SDR39U1, SELENOI, WIPI2, BACH1, TRAPPC1, DUT, AGPAT4, POLR2C, RAB18, PPP1R11, TEFM, MTERF1, DAPL1, KDELR2, HCCS, RBM39, SSU72, SRD5A1, STK39, PRKRIP1, CDC14A, PSMD14, AGPAT1, GTF2F2, STRBP, LIMD2, CPNE3, NAGA, SH3TC2, TSLIG3B, RAB22A, TK2, ATP6AP2, USP14, NBR1, HSPA2, UBE2L6, TIE1, RASGEF1B, TOB2, ALOX12, DENND6A, FAR2, COMMD9, TMX3, PLET1, RABGGTB, WWP1, PHLDB2, DPP4, GTF3A, LEPROTL1, GBA1, ID3, ZC3H13, FUOM, TMEM9B, TRMT11, DPCD, ARL4D, C7orf25, TMEM234, JAM2, HSD17B7, ADAM15, SLC31A1, PPP2R2A, PAWR, BEX5, BAP1, SCNM1, CNFN, LCOR, OTUD7B, RPAP3, RXYLT1, USP15, DDX17, ATP6AP1, CEP162, POLR3E, PBXIP1, LDAH, ALKBH8, TGS1, ZNF35, LDAF1, SEC23B, UNC119B, ZFPL1, ATP5PF, MRPS23, PLPP6, FXR2, FOXN2, DIMT1, HACD2, RAD23B, TMEM223, MED6, ALOX12B, VMA22, SLC15A2, SNRPB2, SF3B6, HSPA14, TXNDC5, KIZ, CLDN1, CLNS1A, RPL18A, TRNT1, FKBP7, TNFRSF21, KIAA0232, RPL7L1, FAM8A1, EHD3, DSG1, GPR155, FAM76B, ZC2HC1A, GRAMD2B, STAT6, PPIH, IGFBP2, WDR47, HK1, WDR75, HEATR5B, EIF3J, CLIC4, FZD4, MAP9, KRTAP11-1, PANK2, MIF, ADGRF4, ATP6V1E1, DSC1, PHYHIP, SLC6A15, GUF1, MPV17, SLC61A1, ARL15, PAQR8, PPM1B, YIPF4, FYCO1, SHISA5, FRG1, NUDT3, CD99L2, GABRP, ACP3, HERC4, DCAF1, HSPB8, GTF2H3, DOK4, UBE2C, MAP4K4, PEX19, SRF, DCTN1, ENC1, SMYD2, MRPL16, LAMTOR3, NIT2, EDEM1, ELMOD1, SLC39A10, KIAA1191, YOD1, COX6B1, GLB1, XPR1, GOSR1, HNRNPH3, LIPH, ADAMTS5, SLC22A7, GNG12, CWC27, VPS13D, MORC3, TEF, TTC33, GALK2, LIPK, NUDCD3, TREX1, ERRFI1, ORAI1, SS18, PPIC, GPAT4, NUP58, PHTF1, LYSMD4, THAP11, ATOSA, RBM11, XRN1, IL4R, FRRS1, SVEP1, CHM, CCL21, SLU7, FZD6, NT5C3A, PGM2, NDUFAF2, RANBP6, YBX3, POLR3C, DYM, ZBTB43, NSDHL, DDX46, PRKAR2A, TRIP11, TSG101, COMMD10, OXR1, SRP54, FAM117A, PRMT3, BRIX1, MMS19, HSPA13, PIGX, PTPN4, YIPF6, TRMT1L, LIMA1, ABR, RPL22, DGCR2, FIG4, RABEP1, PTPRK, TRIM65, GGCX, ERCC8, CASP4, CEPT1, FOXI2, NDRG1, KRT17, COL1A2, PARP2, FANCD2, TCEAL8, SDHAF4, STAT5A, BAZ2B, RCAN1, OBI1, PTPN21, UBE3C, NUDT9, PTPN11, PRR9, RASSF3, SERPINB5, UFD1, SLC38A3, GLRX2, DUSP7, DERL2, ICA1, LRRC57, ZFAND5, RBMS3, ESYT3, GNA13, BECN1, MED28, ALAD, GBA2, HOXB2, NDUFS6, TAF1A, PARN, SLC25A28, ZNF292, USP47, ENSA, C1R, AGA, ME1, ACTN1, USP40, COMMD2, SMAD2, ANKRD54, PDIA4, EBPL, CWF19L2, SENP2, ABCA5, PPP2R3C, LMO4, LAPTM4B, BCAS2, HSDL1, NOP2, ATXN1L, MCCC2, ARNT, SLC35A4, ZBTB20, PLOD1, RBM4B, GTF3C2, WBP11, ZNF621, MEAF6, SUN2, FAT1, ANXA4, XPO1, CYB5A, KRT72, CMPK1, WDR70, CRNN, VPS4B, PRPSAP1, SEPHS1, NAAA, TUBA1B, UNC119, PIGN, SAMD8, COMMD6, SNRPD1, LTN1, ARHGAP30, ATP8B1, REEP3, SLC37A2, VSIG10, NAA38, TMEM222, NSUN4, ZNF513, FBXW2, CLMP, HYOU1, USP32, HEXB, HMG20A, COQ4, GCG, CCDC90B, TRIM47, CNKSR3, SRSF4, TPD52L1, PARK7, LUM, ACSL5, PHKG2, ACP2, USP5, TEX15, COPS5, METTL17, NR2C1, EEF1A1, SPTLC1, BMP2, TMEM219, RPS8, TFPI, FAAH, CNIH4, ATP6V1G1, TFPT, SF3A1, SERPINB9, PDAP1, ARRB1, MRPS26, HBEGF, STRN, CASP7, UFL1, PGK1, PLEKHB2, SNX14, UBE2Z, OPN3, OGA, NUCLEOLIN, PFDN5, FAM111A, DBNL, CSNK2B, SCFD1, SLC7A1, XDH, TBL1XR1, RNASE1, CPSF3, MPST, MFSD2A, TAF7, MTMR4, COPZ2, DDR1, LRATD2, CNOT11, IRGQ, SELENOT, BIN3, PGAP2, PPP2R5C, CCDC126, CUL2, FUBP1, UPF3A, PRKRA, KIF2C, MAL2, SIAH1, SLC17A5, MOXD1, TBCE, SPECC1, SNAPIN, TET3, KRR1, MTIF3, SSB, STYX, ELMO3, AHR, TOR1A, FRMD6, CCDC80, TMTC3, CHD2, SNAP23, PPIP5K2, ELOVL1, MLH1, ZBTB44, DIP2A, TMEM205, UNC5B, LYG2, RANBP2, SNX1, CERS5, MEPCE, IRF6, COL15A1, EPB41L4A, MGRN1, ZMPSTE24, MSMO1, MMP15, POLR1D, WDR74, CMAS, HINT3, INPP5B, SLC39A6, MAPKAPK2, YWHAQ, SPAG9, ELP5, PTGFRN, MAVS, RBM22, GLTP, SLC7A11, LYPD6, CES4A, ANXA5, EMC2, PPIL4
Column: Table_7.XLSX-Sheet1-Unnamed_2
Caption: information on all DE lncRNAs, circRNAs, miRNAs, and mRNAs is listed in Supplementary Tables S4–**S7**  Analysis of differentially expressed mRNAs between 90, 130, and 150 days  Click here for additional data file

Genes (530): PLEKHB2, LCAT, CARMIL1, QPCT, DYRK3, SETD1B, MCOLN3, CUX2, STT3A, ANXA4, MAPKAPK2, S100B, C19orf44, NR1D1, MT-CO1, MC3R, MTX1, PRADC1, DDOST, PAK1, SIPA1L2, IRAK4, PIEZO2, GNB3, LRRC23, PPARG, CILP, SERPINB9, ZACN, GALM, SPAG9, DMGDH, FAM20A, MEA1, ADAM12, ARID2, REEP3, ZFP69, MED13L, FAM180B, DPY19L3, C12orf71, MTCH2, ZYG11B, SETD7, INPPL1, PPP4R2, PPP2R1A, PYY, MT-ATP6, MT-ND2, SERPINB1, BMAL2, TLCD4-RWDD3, PCK2, SERPINB6, CASC3, MCOLN2, COG6, MT-ND5, TRIT1, SLC7A8, VIRMA, ORC4, COX6A1, CHML, ZNF704, ITSN2, PGM2, SOAT1, S100PBP, OR13C8, SNAP91, ECH1, GRM4, C6orf89, SAXO6, DUSP14, SFTPC, TIE1, CYP2R1, NIT2, ZNF420, PIWIL1, TAF7, RNASEH2B, TIAM1, WRNIP1, ATOSA, CLYBL, NOS1AP, SLC30A7, PCNP, PLXDC2, RBP5, RER1, SLC25A20, TRPC3, ERCC1, CASP4, TCAIM, CEMIP, FAM110C, KIF16B, MAPK10, VIM, ZNF251, MT3, VPS41, NDUFS3, TMEM82, RNASE11, TAF15, ACOX1, KEL, ERCC8, DARS2, KRTAP11-1, XRN1, LPCAT2, STARD7, SLC17A7, DNAJC28, PDHA1, NIPSNAP3A, YWHAQ, ELP5, RBM25, ATXN7L2, OTOA, ZMAT2, CMAS, MT-ND1, DOCK7, MGAT5, THRB, TM4SF1, ONECUT1, KERA, SASH1, RNF122, MT-CO2, MYH13, CITED4, DIP2A, C3orf49, PLEKHG3, CEP89, DNAJC13, ACSL4, TRPC4, APOA4, HDC, KCNJ2, TBCC, CELSR3, PPIL1, RPS3, NCOA2, KBTBD4, SERPINC1, EPB41L4A, VGLL4, TMED5, MT-ND3, RBM11, ATG4C, TRIP11, ARL4D, LHX2, SMCO2, UBE2T, PHF13, IFT57, TMEM43, ABL2, PRSS35, PCNX1, FGD2, KRT16, EVI5, DOK5, HSDL1, PSD3, THRA, MT-CO3, TTC7B, IST1, PUM1, DDX20, STK39, CCSER1, SNRK, AR, CDK3, HOXD4, CDC14A, CRYBB1, LINGO1, S100A11, CDC6, DHX8, TSTD1, CDH8, RPL22, JMJD1C, LGR6, HOMER1, CIP2A, TCHHL1, NBR1, AGBL2, TMEM106A, IMMT, PEX3, CTSC, XDH, ARIH2, ZNF248, SH2D4A, ASAP3, DHX33, CPA1, RARA, LRRIQ1, ACSBG2, ME1, RAB3IP, PRR9, SLC31A2, GOPC, FZD3, AGA, HMMR, FGFR1, HDIP1, EZH2, PGAP2, CENPL, DNAJC7, WDR76, HCCS, KRT35, FAM161B, HOXD11, B3GAT3, ANKRD27, PBX1, FAT3, LNP1, EEF2K, JCAD, CYP4B1, SRD5A1, MPV17, GNL3L, KCNK3, HYAL1, IL17RD, FAM76B, VRK2, RPE65, NDUFS6, ARPC3, MT-ND6, PPP1R11, PUS3, APOD, PPFIBP1, TEAD3, RCOR3, TFPI, DIS3L, BST1, DNAH2, ARHGAP31, ACVR2A, MICAL2, LEF1, IP6K2, RPTN, PRKAR2A, HHIPL1, SLC35B1, GSDME, PRPF19, SYN2, ZNF274, TEX28, TMEM150A, CLEC16A, COX20, MATN1, EVPL, SMAD4, ACADSB, KRT19, SSR3, LAMTOR2, ADAM9, ZFPM2, DDX46, RAPGEFL1, SLC25A38, LAMTOR3, EFL1, BCAS1, FCRL2, ZBBX, MARK3, LTN1, FAM117A, RPS27, EREG, LGALS8, CNGA3, CPEB3, TOR3A, NAA10, BEX5, TMEM92, GPR83, GATA3, FGL2, KIF12, PAWR, TRDMT1, AREL1, STAMBP, SBF2, ALKBH8, TNFRSF8, LACTB, DDAH1, NQO2, NTNG1, CRYGA, UQCRQ, MAP3K9, ITM2A, OPN3, NUP210L, CTXN3, SYT1, MCL1, GTF2A2, MAP3K21, KRT32, GUCA2B, TCTN2, TDRD1, IL19, ENTPD6, AKAP14, CD109, GTF3A, POLR3E, FANCD2, COL26A1, TTLL1, TM4SF20, CAV1, DNAJC3, MSANTD1, KRT17, FANCB, ARF4, ZNF383, MYOM3, HYDIN, LPAR4, LHFPL6, PPP4R4, RGS9BP, ITK, LELP1, SPOP, MSX2, PIK3CA, EFHC1, STEAP4, GARIN4, PPIA, BCAS2, ST8SIA1, PFDN5, IL1R2, UGGT2, CCDC192, CYP27B1, SETD4, IL10, EIF3F, FRMD6, SGTB, KRT4, C7orf25, SATB2, ANAPC1, ASTN2, TAMM41, LEPROT, RCAN1, GLOD5, RAVER2, ARL8B, CSNK1G1, SLIT3, BEST3, ESRP1, GADD45G, GXYLT2, SRP68, PDCD2, PDCD5, DCBLD2, HINT3, BMERB1, ARHGEF38, RASGEF1B, RAB8B, TMEM178A, HNRNPLL, HSP90AA1, KIAA1191, PSMA3, CLEC9A, UBE2K, GALK2, TLCD3B, IBTK, RC3H1, NCKIPSD, CIITA, MARCKSL1, FNBP4, TVP23A, KARS1, SEC13, NSUN4, CEP78, MRPS26, POLR3C, SDC3, ST6GAL1, PCIF1, NTAN1, PTPN13, MNAT1, CMPK1, C19orf38, DYRK1A, RSPO3, MT-CYB, EEF1A1, MMAA, NCK1, TRIB2, RACK1, TMEM236, SUGCT, FBXO16, SLC25A31, CPLX2, AMHR2, ABHD17B, ACTR1A, ENPEP, XPO5, SCMH1, SIAH1, ZER1, SLC16A2, AGPS, GTF2H3, ZBTB37, INKA2, FRZB, PPP2R3A, KIF2C, PDRG1, SLC38A6, SPPL3, GGCX, RAB22A, RAD23B, BTBD19, ALG5, RPL7L1, STX1A, SUMF1, MT-ND4L, MT-ATP8, CMBL, NUP35, KRT14, RPS8, XIRP1, CLNS1A, PPP2R5E, MTCH1, FOXI2, FLACC1, CASP1, LAPTM4B, ARHGAP11A, CTPS1, ATP6V1E2, DNAI3, CYB561, B4GALNT1, CDK12, AP3B2, GNAL, GOT2, CCDC93, ADAMTS16, EEF1G, ME2, MT-ND4, SLFNL1, KRT13, TFAP2B, WBP11, AKR1B1, PXMP4, SMC5, ZNF35, GDPD2, ENC1
Column: Table_4.XLSX-Sheet1-Unnamed_9
Caption: stages. Complete information on all DE lncRNAs, circRNAs, miRNAs, and mRNAs is listed in **Supplementary Tables S4**  Analysis of differentially expressed lncRNAs between 90, 130, and 150 days  Click here for additional data file

Genes (31): COL1A2, FZD4, CSNK2B, PIK3CA, TBL1XR1, FUOM, FZD6, SMAD2, CLDN1, MAPK1, GSDME, PLOD1, MAPK6, SRF, KEAP1, CHUK, CREB1, LAMB1, KRT17, HTATIP2, BMP2, CLIC4, ARRB1, PFDN5, SPRY2, ME1, ERRFI1, STAT6, APC, MYD88, SIAH1
Column: Table_13.XLSX-Sheet1-Table_S13_Differentially_expressed_genes_between_90_130_and_150_days_of_the_hair_follicle_cycle
Caption: 150 of the HF cycle, as well as their biological functions, are listed in **Supplementary Table S13**  Differentially expressed genes between 90, 130, and 150 days of the hair follicle cycle  Click here for additional data file

Paper: PMC6509560
